Source: Rummagene, which extracts columns of genes from supplementary tables. Genes are given as human symbols even where the study used another organism, and not in the table's order.

Genes (7): CTCF, EP300, ESR1, GATA3, POLR2A, TCF7L2, ZNF217
Column: 13072_2018_176_MOESM2_ESM.xlsx-Table_S4_-_Files_used-Target
Caption: All accession numbers are present in additional files (see Additional file **2**)  Additional file 2. External file sources used in study

Genes (41): ADCY9, AFF3, ALG8, ASAP1, BANP, CHD6, E2F6, ESD, FCMR, GOLGA8G, GREB1, HES1, HSPB8, IFRD1, ITPK1, KCTD21, KIAA0513, KRT8, MYC, NARS2, NHERF1, OLFM1, PDP1, PDZK1, REV1, RFC3, RHOD, SH3BP5, SIAH2, STARD13, TFF1, TMEM229B, TMPRSS3, TP53TG3B, TSKU, WWC1, XBP1, XYLT2, ZNF33B, ZNF703, ZNF706
Column: 13072_2018_176_MOESM7_ESM.xlsx-Gene-list_fold-change_pvalue-Gene_name
Caption: 100 kb to identify E2-inducible genes that are potentially regulated by TDG (Additional file **7**)  Additional file 7. Gene-list of targets which bind TDG and are regulated by E2

Paper: PMC5787930
